Paper: PMC12837101 (part 3 of 7)
Gene lists read by software from the paper's tables and supplementary files (Rummagene). Names were converted to human gene symbols, whatever the organism studied; row order is not kept.

Column: 13287_2025_4843_MOESM6_ESM.xlsx-c6-Genes
Genes (601): ACTG1 AGO2 AK4 AKAP12 ALDH2 ALDH3A2 ANKMY2 ANKRD12 ANP32A ANXA2 ANXA5 AP1M2 APLP1 APOE ARF5 ARGLU1 ARHGAP21 ARID1B ARL4A ARL4C ARL6IP1 ARLN ASNS ASPM ATF4 ATP1A2 ATP2B1 ATP5MC2 ATP5MF ATXN7L3B AURKA AURKAIP1 AURKB AUTS2 B2M BASP1 BCAT1 BCL11A BCL2L11 BIRC5 BLACAT1 BNIP3 BNIP3L BST2 BTBD17 BTG1 BTG3 BUB1B BUB3 BZW2 C12orf57 CAMLG CARHSP1 CBX5 CCDC136 CCDC160 CCDC34 CCKBR CCNA2 CCNB1 CCNB2 CCND1 CCND2 CCNI CD24 CD46 CD81 CD82 CD9 CD99 CDC20 CDH1 CDH11 CDK1 CDK4 CDK6 CDKN1C CDKN3 CDON CDV3 CELF2 CENPE CENPF CENPV CHCHD10 CITED2 CKAP5 CKB CKS1B CKS2 CLDN6 CLDN7 CLSPN CLU CNMD CNN3 CNTLN CNTNAP2 COL11A1 COL18A1 COL2A1 COL6A1 COPE COTL1 COX20 COX5A CRABP2 CRIPTO CSDE1 CSNK2A2 CSRP2 CSTB CTNNAL1 CTNNBIP1 CTSC CTSV CTXN1 CUEDC2 CXXC5 CYB5A CYCS CYP1B1 DAAM1 DAPL1 DARS1 DAZAP1 DCAF7 DDIT4 DDT DIAPH2 DIPK1C DKK3 DLGAP5 DLK1 DLL1 DMKN DNAJC1 DNMT3B DNPH1 DPPA4 DSC2 DSEL DSG2 DSTN DUSP4 DUT DYNLL1 DYNLL2 ECI2 ECT2 EFEMP1 EFHD2 EFNB1 EGR1 EID1 EIF1 EIF4B EIF4EBP1 EMD EML1 ENAH ENC1 ENO1 ENO2 EPB41 EPCAM EPHA4 ETFB ETV5 EZR FABP5 FABP7 FADS1 FAM162A FBLN1 FEZF1 FGF8 FGFBP3 FJX1 FKBP3 FKBP4 FOS FOXG1 FOXH1 FOXM1 FOXP1 FRAT2 FRZB FUT8 FXYD6 FYN FZD3 FZD5 G2E3 GADD45GIP1 GAPDH GAS1 GCHFR GINS2 GJA1 GLUD1 GLUL GNAI2 GNAS GNPDA1 GOLGA8B GPC3 GPC4 GPI GPM6A GREB1L GSE1 GTSE1 GULP1 GYG1 H1-2 H2AX H2AZ2 H3-3A H3-3B H4C3 HACD3 HDGF HES5 HES6 HIF1A HIP1 HK1 HLTF HMGB2 HMGB3 HMGN2 HMMR HMX1 HNRNPA1 HNRNPD HNRNPDL HNRNPM HNRNPR HOMER2 HOMER3 HSP90AB1 HSPA8 HTATSF1 ID1 ID4 IDH2 IER2 IFITM2 IFITM3 IFT57 IGF2BP1 IGF2BP3 IGFBP2 IGFBP3 IGFBP5 IL17RD ILF3 INSIG2 IPO5 IQGAP1 IRF2BP2 ISCA1 ITM2B ITM2C JADE1 JPT1 JUN JUND KCNK12 KCNMB4 KDM3A KIF11 KIF1A KIF20B KIF2C KLF6 KNSTRN KPNA2 KRT18 KRT19 KTN1 L1TD1 LAMC1 LARP7 LDHA LFNG LGR4 LIN28A LIN28B LIX1 LMAN1 LPAR4 LRRFIP1 LTBP1 LY6E MAB21L1 MACROH2A1 MACROH2A2 MAD2L1 MAD2L2 MAGED2 MAL2 MAP2K6 MAPK10 MAPKAPK3 MARCKS MARCKSL1 MAZ MCRIP2 MDK MEIS1 MEIS2 MEST METRN METTL26 MFGE8 MGST1 MID1 MIS18BP1 MKI67 MLF2 MMD MRPS6 MSH6 MSI2 MT-ATP6 MT-CO1 MT-CO2 MT-CO3 MT-CYB MT-ND1 MT-ND2 MT-ND3 MTHFD2 MXD4 MXI1 MYBL2 MYEF2 MYLK MYO10 MZT1 N4BP2L2 NAP1L1 NASP NAV1 NBEA NCALD NCAM1 NCAPD2 NCAPG NDUFB2 NELL2 NENF NES NIN NIPSNAP1 NKAIN4 NLRP1 NME4 NR2F1 NR2F6 NR6A1 NUDT4 NUF2 NUSAP1 OAZ1 OBSL1 ODC1 OLA1 OSBPL1A P4HA1 PAFAH1B3 PAMR1 PAX6 PCBP1 PCDH7 PCDH9 PCSK5 PDCD4 PDK1 PDLIM1 PDLIM7 PDPN PFKP PFN1 PGAM1 PGAP1 PGK1 PGM1 PGRMC1 PHC1 PHC2 PHF6 PHPT1 PIAS2 PIK3R3 PIMREG PJA2 PKP4 PLAAT3 PLK1 PLOD2 PLP1 PLPP3 PLPP5 PLS3 PMAIP1 PNN PODXL POLR1D POLR3G PON2 POU3F1 POU5F1 PPIB PPP1R14B PPP2R2B PRDX1 PRDX2 PRELID1 PRSS23 PRTG PRXL2A PSAP PSMA2 PSMA4 PTAR1 PTGES3 PTGR1 PTMS PTN PTPRZ1 PTTG1 PUF60 QPRT RAB11FIP1 RAB31 RAC3 RAD21 RARRES2 RAX RBFOX2 RBPJ RBPMS2 REEP5 RHEB RHOBTB3 RHOQ RND2 RND3 RPL10A RPL15 RPL22L1 RPL38 RPLP0 RPS10 RPS17 RPS19 RPS2 RPS4Y1 RPSA RRM2 RTCB RTN4 S100A10 S100A11 S100A13 S100A6 SALL2 SALL4 SCARB2 SCG5 SCUBE1 SDC2 SEC61G SELENBP1 SELENOH SELENOP SEM1 SEPHS1 SERPINB6 SERPINE2 SERPINH1 SFPQ SFRP1 SGO2 SHMT2 SINHCAF SIX3 SIX6 SKIDA1 SKIL SLC16A9 SLC25A3 SLC2A1 SLC2A3 SLC5A3 SLITRK5 SMARCC1 SMC4 SMOC1 SNAPC3 SNCA SNRPF SNRPN SNX3 SOX11 SOX2 SOX21 SOX4 SOX5 SP8 SPAG9 SPARC SPATS2L SPINT1 SPINT2 SPOCK1 SPRY1 SREK1IP1 SRGAP3 SSNA1 SSR1 SULF1 SYT1 TACC3 TAGLN TAGLN2 TALDO1 TARS1 TENM3 TERF1 TERF2IP TLE4 TLE5 TMED2 TMEM132B TMEM38B TMEM59 TMEM88 TMEM97 TMF1 TMSB15A TMSB4X TNFRSF12A TOMM7 TOP2A TOX3 TP53I11 TPBG TPI1 TPM1 TPM2 TPX2 TRIM71 TRPM3 TSPAN18 TSPAN4 TTYH1 TUBA1A TUBA1C TUBB2A TUBB2B TUBB4B TUBB6 TXNIP TYRO3 UBB UBC UBE2C UBE2H UBE2L6 UBE2S UFC1 UGDH UGP2 UHRF1 UQCC2 USP7 USP9X VCP VEGFA VEGFB VIM VKORC1 WFDC2 WNK3 WNT5B WSB1 YWHAH ZBTB16 ZFAND5 ZFHX4 ZFP36L1 ZFP36L2 ZNF106 ZNF219 ZNF292 ZNF462 ZNF521

Column: 13287_2025_4843_MOESM6_ESM.xlsx-c7-Genes
Genes (780): ACAT2 ACTA2 ACTB ACTG1 ACTL6A ACTN1 ACYP1 AFF4 AK4 AKAP9 AKR1B1 ALDH2 ALYREF ANAPC11 ANKRD12 ANLN ANP32A ANP32B ANP32E ANXA2 ANXA5 AP1M2 APLP1 APOE APP APRT ARF5 ARHGAP11A ARHGEF39 ARID1B ARL2 ARL4A ARL4C ARL6IP1 ARL6IP5 ARLN ARPC5 ASF1B ASNS ASPM ASRGL1 ATAD2 ATAD5 ATF4 ATF7IP ATP1A2 ATP1B2 ATP2B1 ATP5F1D ATXN2 AURKA AURKB AUTS2 B2M BANF1 BASP1 BAZ1B BBX BCL11A BCL2L11 BIRC5 BLM BNIP3 BNIP3L BRCA1 BRCA2 BRD7 BRD8 BTG1 BUB1 BUB1B BUB3 BZW2 C12orf57 C21orf58 CALM2 CAMLG CAPN1 CBX1 CBX5 CCDC152 CCDC160 CCDC167 CCDC18 CCKBR CCNA2 CCNB1 CCNB2 CCNF CCT5 CD24 CD46 CD81 CD82 CD9 CD99 CDC20 CDC27 CDC5L CDCA2 CDCA3 CDCA4 CDCA5 CDCA8 CDH1 CDH11 CDK1 CDK4 CDK5RAP2 CDK6 CDKN1C CDKN3 CDON CDV3 CELF2 CENPA CENPE CENPF CENPH CENPK CENPM CENPN CENPU CENPV CENPW CEP55 CEP78 CHAF1A CHCHD10 CHD9 CHEK1 CHLSN CIP2A CIT CITED2 CKAP2 CKAP2L CKAP5 CKB CKS1B CKS2 CLDN6 CLDN7 CLSPN CLU CNN3 CNTFR CNTNAP2 COL18A1 COL2A1 COL6A1 COTL1 COX20 COX5A CPAP CRABP2 CRIPTO CSE1L CSNK2A2 CSRP2 CTNNAL1 CTNNBIP1 CTPS1 CTSC CTXN1 CUEDC2 CXXC5 CYB5A CYP1B1 DAAM1 DACH1 DAPL1 DARS1 DBF4 DCP2 DCTN3 DDIT4 DDT DDX24 DDX39A DECR1 DEK DEPDC1 DEPDC1B DHFR DIAPH2 DIAPH3 DIPK1C DKK3 DLGAP5 DLK1 DMKN DNAJA1 DNAJC1 DNAJC9 DNMT1 DNMT3B DPPA4 DSC2 DSEL DSG2 DSTN DTYMK DUSP4 DYNLL1 DYNLL2 ECI1 ECT2 EEF2 EFHD2 EFNB1 EGR1 EIF1 EIF1B EIF4EBP1 EIF5 ELP4 ENAH ENC1 ENO1 ENO2 EPB41 EPB41L2 EPCAM EPHA4 ERP29 ETFB ETV5 EXOSC6 EZH2 EZR FABP5 FABP7 FADS1 FAM162A FANCD2 FANCI FBLN1 FBXO2 FBXO5 FDPS FEZF1 FGF8 FGFBP3 FILIP1 FJX1 FKBP3 FKBP4 FN1 FOS FOXH1 FOXM1 FOXN3 FOXP1 FRAT2 FRZB FUS FXYD5 FXYD6 FZD2 FZD3 FZD5 G2E3 GADD45GIP1 GAMT GAPDH GAS1 GCHFR GINS2 GINS4 GJA1 GJC1 GLOD4 GLUD1 GLUL GMNN GNAI2 GNAS GOLGA8B GPC3 GPC4 GPI GPM6A GPM6B GREB1L GSE1 GTSE1 GULP1 GYG1 H1-10 H1-4 H1-5 H2AC25 H2AX H2AZ1 H2AZ2 H3-3A H3C2 H4C3 HACD3 HAGH HCFC1R1 HDGF HELLS HELZ HES5 HES6 HIP1 HJURP HK1 HLTF HMGB1 HMGB2 HMGB3 HMGN2 HMMR HMX1 HNRNPA1 HNRNPA2B1 HNRNPAB HNRNPD HNRNPH3 HNRNPM HNRNPR HNRNPU HOMER2 HOMER3 HP1BP3 HSP90AA1 HSPA1A HSPB1 HTATSF1 IBTK ID1 ID4 IDH2 IGF2BP1 IGF2BP3 IGFBP2 IGFBP5 IKBIP IL17RD ILF2 ILF3 INCENP INSIG2 INTU IPO5 ISCA1 ISYNA1 ITM2B ITM2C JMJD1C JPT1 JUN JUND KANSL1 KCNK12 KCNMB4 KIAA0586 KIDINS220 KIF11 KIF14 KIF15 KIF18A KIF1A KIF20A KIF20B KIF22 KIF23 KIF2C KIF4A KIFC1 KLHL23 KLHL24 KMT2C KMT2E KNL1 KNSTRN KPNA2 KRT18 KRT19 L1TD1 LAMC1 LARP7 LBR LDHA LGR4 LIG1 LIN28A LIN28B LIX1 LMAN1 LMNB1 LMNB2 LRRC75A LRRFIP1 LSM4 LSM5 LTBP1 LUZP1 LY6E MAB21L1 MACROH2A1 MACROH2A2 MAD2L1 MAGED2 MAL2 MAP4 MAPKAPK3 MAPRE1 MARCKS MARCKSL1 MAZ MBIP MCM10 MCM7 MCRIP2 MDC1 MDK MEIS2 MELK METRN MFGE8 MGST1 MID1 MIS18A MIS18BP1 MKI67 MMD MRPL51 MRPS6 MSI2 MT-ATP6 MT-CO1 MT-CO2 MT-CO3 MT-CYB MT-ND1 MT-ND2 MT-ND3 MXD3 MXI1 MYH10 MYLK MZT1 N4BP2L2 NAA38 NAE1 NASP NAV1 NBEA NCAM1 NCAPD2 NCAPG NCAPH NDC80 NENF NES NIN NKAIN4 NKTR NME3 NR2F1 NR2F6 NR6A1 NREP NSD2 NSMCE4A NUCKS1 NUCLEOLIN NUDT1 NUDT4 NUF2 NUP107 NUP62 NUSAP1 OBSL1 ODC1 ODF2L ORC6 OSBPL1A P4HA1 PAFAH1B3 PAMR1 PARP1 PAX6 PBK PCDH7 PCDH9 PCLAF PCNA PDCD5 PDK1 PDLIM1 PDLIM7 PDPN PFKP PFN1 PFN2 PGAM1 PGK1 PGM1 PHC1 PHC2 PHF6 PHPT1 PIAS2 PIF1 PIK3R1 PIK3R3 PIMREG PJA2 PLAAT3 PLCXD1 PLD3 PLK1 PLOD2 PLPP3 PLS3 PLXDC2 PMAIP1 PNRC1 PODXL POLD3 POLR1D POLR3G POU3F1 POU5F1 PPIB PPIG PPM1G PPP1R14B PPP2R2B PRC1 PRDX1 PRDX2 PRDX6 PRKDC PRR11 PRRX2 PRSS23 PRTG PRXL2A PSIP1 PSMA2 PSMA4 PSRC1 PTAR1 PTMS PTN PTPRZ1 PTTG1 PUF60 RAB11FIP1 RAB31 RAB6A RABAC1 RABL6 RAC3 RACGAP1 RAD21 RAD51AP1 RANBP1 RAP2B RARRES2 RAX RBPJ RBPMS2 REEP5 RFC1 RFC4 RHNO1 RHOBTB3 RICTOR RND3 RNF7 RNMT ROCK1 RPA2 RPA3 RPL17 RPL22L1 RPL23A RPL27 RPL31 RPL36 RPL36A RPL38 RPL39 RPL7 RPLP2 RPS10 RPS17 RPS21 RPS27L RPS4Y1 RRM1 RRM2 RSRP1 RTCB RTKN2 RTN4 S100A10 S100A11 S100A6 SACK1D SAE1 SALL2 SAT2 SCARB2 SCUBE1 SDC2 SEC31A SEC61G SELENOP SELENOW SEMA3A SEPHS1 SERINC1 SERPINB6 SERPINE2 SESN3 SFPQ SFRP1 SFRP2 SGO1 SGO2 SH3BGRL3 SINHCAF SIX3 SIX6 SKA2 SKIDA1 SKIL SLC25A3 SLC25A5 SLC2A1 SLC2A3 SLC3A2 SLITRK5 SMARCA4 SMARCA5 SMARCB1 SMARCC1 SMC1A SMC2 SMC3 SMC4 SMOC1 SNCA SNRNP25 SNRNP40 SNRPB SNRPD1 SNRPE SNRPF SNRPN SNX3 SOX2 SOX21 SPAG5 SPAG9 SPARC SPATS2L SPC24 SPC25 SPDL1 SPINT1 SPINT2 SPOCK1 SPRY1 SPRY2 SRGAP3 SRPK1 SRRT SRSF2 SRSF3 SRSF7 STIP1 STMN1 SULF1 SUMO3 SUPT16H SYT1 TACC3 TAGLN TAGLN2 TARS1 TBCA TCERG1 TCF7L1 TECR TENM3 TERF1 TERF2IP THRAP3 TIMELESS TIMM13 TK1 TKT TLE1 TLE4 TLE5 TMEM106B TMEM132B TMEM59 TMEM97 TMF1 TMPO TMSB15A TMSB4X TOMM20 TOMM7 TOP1 TOP2A TPBG TPI1 TPM1 TPM2 TPM4 TPR TPX2 TRIM2 TRIM71 TRPM3 TSPAN18 TTK TTYH1 TUBA1A TUBA1B TUBA1C TUBB TUBB2A TUBB2B TUBB4B TXNIP TYMS TYRO3 U2SURP UBB UBE2C UBE2I UBE2L6 UBE2S UBE2T UGDH UGP2 UPF3B UQCC2 USO1 USP1 USP9X VAMP2 VDAC3 VEGFA VEGFB VIM VKORC1 VRK1 WEE1 WFDC2 WNK3 WNT5B WSB1 XRCC2 XRCC5 YBX1 YWHAB ZBTB16 ZC3H13 ZEB2 ZFHX4 ZFP36L2 ZHX1 ZKSCAN1 ZNF219 ZNF292 ZNF581 ZWINT

Column: 13287_2025_4843_MOESM6_ESM.xlsx-c8-Genes
Genes (1393): AARS1 AASDHPPT ABCF1 ABI2 ABRACL ACAA2 ACAT2 ACLY ACOT13 ACOT7 ACTB ACTG1 ACTN1 ADAM17 ADGRL3 ADH5 ADI1 ADISSP ADRM1 ADSL AFF4 AGO3 AGRN AHCY AHI1 AIF1L AIMP2 AKAP12 AKAP13 AKAP9 AKIRIN1 AKR1A1 AKR1B1 AKT3 ALPL ALYREF AMD1 ANAPC11 ANKRD11 ANKRD12 ANKRD26 ANP32B ANXA11 ANXA7 AP1M2 AP1S2 AP2M1 AP2S1 APC APEH APEX1 APLP1 APLP2 APOC1 APOE APP APRT ARF3 ARG2 ARGLU1 ARHGAP21 ARHGAP5 ARID1A ARID1B ARID3B ARID4A ARID4B ARL2 ARL4A ARL4C ARL6IP1 ARL6IP5 ARL6IP6 ARMCX3 ARPC4 ARPC5L ASAH1 ASAP1 ASH1L ASNS ASPH ASPM ASXL1 ATAD1 ATF4 ATF7IP ATG101 ATIC ATM ATN1 ATP1B1 ATP1B2 ATP2B1 ATP5F1A ATP5F1B ATP5F1D ATP5F1E ATP5IF1 ATP5MC1 ATP5MC3 ATP5ME ATP5MF ATP5PD ATP5PO ATP6AP1 ATP6AP2 ATRX ATXN2 ATXN7L3B AURKA AURKAIP1 AURKB AZIN1 B2M B4GAT1 BABAM1 BANF1 BAX BAZ1A BAZ2B BBX BCAT1 BCKDK BCL2L12 BCL7A BDP1 BEX3 BIRC5 BLTP1 BMERB1 BNIP3L BOD1L1 BOLA3 BORCS7 BPTF BRIX1 BRWD1 BST2 BTF3 BTG1 BTG3 BUB3 BUD31 BZW1 C12orf76 C19orf53 C1QBP C1orf21 C5orf24 C6orf62 CACYBP CADM1 CALM1 CALU CAMK2N1 CAP1 CAPN1 CAPZB CARHSP1 CAST CCDC14 CCDC167 CCDC34 CCDC50 CCDC82 CCDC85B CCDC88A CCN1 CCNA2 CCNB1 CCNC CCNG2 CCNI CCP110 CCT2 CCT3 CCT4 CCT5 CCT6A CCT7 CCT8 CD24 CD46 CD47 CD81 CD99 CDC123 CDC20 CDC37 CDCA4 CDCA7L CDH11 CDH2 CDH6 CDK13 CDK2AP1 CDK6 CDKN1C CDON CDT1 CEBPZ CECR2 CELF2 CEMIP2 CENPC CENPF CENPH CENPM CENPN CENPU CENPW CENPX CEP170 CEP290 CEP350 CEP78 CFAP36 CFL1 CHAF1A CHCHD1 CHCHD10 CHCHD3 CHD4 CHD6 CHD7 CHD9 CHMP2B CHURC1 CIBAR1 CIRBP CKAP4 CKB CKS1B CKS2 CLCN3 CLDN6 CLDN7 CLIC4 CLIP1 CLIP3 CLSTN1 CLTA CLU CNBP CNDP2 CNMD CNN2 CNTFR COA4 COL11A1 COL2A1 COL4A1 COL4A2 COL6A1 COMMD4 COMMD6 COPS3 COPS6 COX5A CPE CPNE3 CRABP1 CRB2 CRIPTO CSE1L CSNK2B CST3 CTBP2 CTPS1 CTSB CTTN CUL5 CUX1 CYB5A CYC1 CYCS CYP1B1 DAAM1 DACH1 DAPL1 DAZAP1 DBI DCAF13 DCAF7 DCBLD2 DCPH1 DCTN3 DCTPP1 DCUN1D5 DDAH2 DDT DDX17 DDX18 DDX21 DDX39A DDX54 DESI2 DHX9 DICER1 DKC1 DKK3 DLG1 DLK1 DMKN DNAJB14 DNAJB6 DNAJC1 DNAJC7 DNAJC8 DNMT1 DNMT3B DOCK7 DPM3 DPPA4 DPY30 DPYSL3 DRAP1 DSC2 DSEL DST DTYMK DUT DYNC1H1 DYNC2I1 DYNLL1 DZIP1 EBNA1BP2 ECHS1 EDF1 EEA1 EEF1A1 EEF1B2 EEF1E1 EEF2 EFHD2 EFNA5 EFNB2 EGR1 EI24 EID1 EIF1AX EIF2S2 EIF2S3 EIF3B EIF3D EIF3E EIF3G EIF3I EIF3K EIF4A1 EIF4A3 EIF4B EIF4E EIF4E2 EIF4EBP1 EIF4G1 EIF4G3 EIF4H EIF5A EIF5B EIF6 ELOC ELOF1 ELP4 EMC10 EMC6 EMD EMG1 EML1 ENO1 ENOPH1 ENSA ENTPD4 EPC1 EPCAM EPHA4 EPM2AIP1 ERBIN ERGIC2 ERH ESD ESRP1 ETF1 EVL EXOSC3 EXOSC8 EZR F2R FAAP20 FABP5 FABP7 FADS1 FAM174C FAM204A FAM217B FAM229B FANCD2 FARP1 FARSA FASN FASTKD4 FAT1 FAT3 FBL FBN2 FBXO2 FDFT1 FDPS FEN1 FERMT2 FGF2 FGFBP3 FGFR1 FIGN FKBP1A FKBP1B FKBP3 FKBP4 FKBP8 FLRT3 FNBP4 FNDC3A FOS FOXH1 FOXN3 FOXP1 FRAT2 FRMD4A FRYL FTH1 FTL FUS FXYD5 FXYD6 FZD2 FZD3 FZD5 G3BP1 G3BP2 GADD45GIP1 GAL GALNT2 GAPDH GART GAS1 GCHFR GCSH GDF11 GDI2 GET3 GGCT GINS2 GJA1 GKAP1 GLCCI1 GLG1 GLI3 GLO1 GLRX3 GLRX5 GMNN GNL2 GNL3 GNPNAT1 GOLGA4 GOLGA8B GOLGB1 GOLIM4 GOLM2 GPATCH4 GPM6A GPX7 GRTP1 GSPT1 GSTA4 GSTO1 GSTP1 GSTZ1 GTF3C6 GTPBP4 H1-10 H2AZ1 H3-3B HACD3 HAUS1 HAX1 HCFC1R1 HDAC3 HDGF HELLS HES1 HES4 HES5 HES6 HIPK2 HK1 HMGA1 HMGA2 HMGB1 HMGB3 HMGN1 HMX1 HNRNPA2B1 HNRNPA3 HNRNPAB HNRNPD HNRNPF HNRNPM HOMER2 HOOK3 HP1BP3 HSD17B4 HSP90AA1 HSP90AB1 HSP90B1 HSPA13 HSPA4 HSPA5 HSPA8 HSPA9 HSPD1 HSPE1 IAH1 IARS1 ICMT ID2 ID3 ID4 IDH1 IFI27L2 IFRD2 IFT38 IFT81 IGDCC3 IGF1R IGF2BP2 IGF2BP3 IGFBP2 IGFBP5 ILF2 ILF3 IMMP1L IMP3 IMP4 IMPA2 IMPDH2 INTU IPO5 IRF3 ISOC2 ITGAV ITGB1 ITGB5 ITM2B ITPA JADE1 JAG1 JARID2 JPT1 JPT2 JUN JUND KANSL1 KARS1 KAT6A KAT6B KATNBL1 KCMF1 KDELR1 KDM3A KDM5A KDM6B KIDINS220 KIF1B KIF22 KIF3A KIF5B KIF5C KLHDC3 KLHDC8B KLHL24 KMT2A KMT2C KMT2E KNOP1 KPNA2 KRT18 KRT19 KRT8 KTN1 KXD1 L1TD1 LAGE3 LAMTOR1 LAMTOR4 LARS1 LCORL LDHA LDHB LGR4 LHX2 LIN28A LITAF LMAN1 LMO4 LNPK LONP1 LRP1 LRP2 LRP6 LRPAP1 LRRC59 LRRN1 LSM10 LSM12 LSM2 LSM3 LSM4 LSM7 LTBP1 LTBP4 LUC7L3 LY6E LYAR LYPLA1 LYPLA2 MAB21L1 MACF1 MACROH2A1 MAD2L2 MAF MAGED1 MAGOH MAGOHB MAL2 MALSU1 MAN1A2 MAP1B MAP2 MAP3K13 MAP3K2 MAP9 MAPK10 MAPRE1 MARCKS MARCKSL1 MAZ MBOAT2 MBTPS1 MCM3 MCM4 MCM5 MCM6 MCM7 MDH1 MDH2 MDK MEA1 MED13L MEIS1 MEIS2 MEST METRN METTL26 MEX3A MFAP2 MFGE8 MFHAS1 MGST1 MIA3 MIB1 MID1 MIMS2 MIS18A MKI67 MKLN1 MLF2 MPDZ MRPL11 MRPL12 MRPL14 MRPL15 MRPL17 MRPL18 MRPL20 MRPL27 MRPL28 MRPL3 MRPL34 MRPL37 MRPL4 MRPL41 MRPL47 MRPL51 MRPL58 MRPS12 MRPS15 MRPS16 MRPS2 MRPS23 MRPS26 MRPS34 MRPS7 MRPS9 MRTO4 MSH2 MSI1 MSI2 MT-ATP6 MT-CO1 MT-CO2 MT-CO3 MT-CYB MT-ND1 MT-ND2 MT-ND3 MT-ND4 MT-ND4L MT-ND5 MT-ND6 MTA3 MTCH1 MTCH2 MTDH MTHFD1L MTHFD2 MTR MTX1 MVD MXI1 MXRA7 MYBL2 MYCBP2 MYEF2 MYL12A MYL6 MYL9 MYO10 MZT2B N4BP2 N4BP2L2 NAA10 NAA50 NAE1 NANS NAP1L1 NARS1 NASP NAV1 NBAS NBEA NCAM1 NDN NDUFA11 NDUFAB1 NDUFAF4 NDUFB10 NDUFB2 NDUFB7 NDUFS5 NDUFS6 NDUFS8 NDUFV2 NEDD8 NELFB NELL2 NEO1 NF1 NFAT5 NHERF1 NHLRC2 NHLRC3 NHP2 NICOL1 NIFK NIPBL NKAIN4 NKTR NLN NLRP1 NME1 NME4 NOB1 NOL11 NOL7 NOLC1 NOP10 NOP56 NOP58 NOPCHAP1 NOSIP NOTCH1 NOTCH3 NOVA1 NPM1 NPM3 NQO2 NR2F1 NR2F2 NR2F6 NR6A1 NRBP1 NRIP1 NSD2 NSD3 NT5C NT5DC2 NTHL1 NUCB2 NUCKS1 NUCLEOLIN NUDC NUDT1 NUDT15 NUDT3 NUDT5 NUMA1 NUP62 NUTF2 OAZ1 OAZ2 ODC1 ODF2L OGA OXR1 P3H4 P4HA1 PA2G4 PABPC1 PABPC4 PABPN1 PAICS PAK1IP1 PAK2 PALLD PARK7 PARP1 PAWR PAX6 PBDC1 PCBP1 PCBP2 PCDH7 PCDH9 PCLAF PCM1 PCMTD1 PCNA PCNX4 PCYOX1 PDAP1 PDCD2 PDCD4 PDCD5 PDHA1 PDHB PDIA3 PDLIM1 PDLIM5 PFDN4 PFDN6 PFN1 PGAM1 PGAP1 PGD PGP PHB1 PHB2 PHC1 PHC2 PHF14 PHF20L1 PHF21A PHF3 PHGDH PHIP PIAS1 PIGX PIH1D1 PIK3R1 PJA2 PKIB PKN1 PKN2 PLAAT3 PLCH1 PLD3 PLEKHJ1 PLK1 PLOD2 PLPP3 PLS3 PLXDC2 PMAIP1 PMEL PMF1 PNISR PNRC1 PODXL POGZ POLD2 POLR1D POLR2E POLR2F POLR2H POLR2I POLR2L POLR3G POLR3K POMP PON2 POP7 POU5F1 PPAT PPIA PPIL1 PPM1G PPP1CA PPP1CC PPP1R14B PPP1R9A PPP2CA PPP2R1A PRDM2 PRDX1 PRDX5 PRELID1 PREPL PRKAA2 PRMT1 PRPSAP1 PRR13 PRRC2B PRRT2 PRSS23 PRTG PRXL2A PSAT1 PSIP1 PSMA2 PSMA3 PSMA4 PSMA5 PSMA7 PSMB1 PSMB2 PSMB3 PSMB4 PSMB5 PSMB6 PSMB7 PSMC3 PSMC4 PSMC5 PSMD11 PSMD14 PSMD2 PSMD3 PSMD4 PSMD7 PSME2 PSME3 PSMG1 PSMG3 PTBP1 PTGES2 PTGES3 PTMA PTPA PTPRA PTPRD PTPRF PTPRZ1 PTTG1IP PUM1 PXDN PYCR1 PYM1 QKI RAB10 RAB11FIP2 RAB25 RAB31 RAB34 RAB3B RABGAP1 RABL6 RAC1 RAC3 RACK1 RALA RALY RAN RANBP1 RARRES2 RASSF8 RAX RB1CC1 RBM26 RBM33 RBM39 RBM5 RBM6 RBM8A RBP1 RBPMS RBPMS2 RCC2 RCN1 RCN2 RERE REV3L REX1BD REXO2 RFC2 RFX3 RHOA RHOBTB3 RICTOR RLF RND2 RND3 RNF10 RNPS1 RO60 ROCK2 RPA3 RPAP2 RPF2 RPL12 RPL14 RPL15 RPL18A RPL19 RPL22L1 RPL23 RPL28 RPL3 RPL30 RPL31 RPL35 RPL36AL RPL39 RPL39L RPL8 RPLP0 RPS10 RPS11 RPS19BP1 RPS2 RPS27A RPS29 RPS3 RPS5 RPS6 RPS9 RPSA RRAS2 RRM2 RRP1B RRP36 RSBN1 RSBN1L RSF1 RSL1D1 RSRP1 RTN3 RTN4 RTRAF RUFY3 RUVBL1 RUVBL2 RYK S100A10 S100A11 S100A6 SAE1 SALL4 SAP18 SAT2 SCAF11 SCARB2 SCOC SDK2 SEC14L1 SEC31A SEC62 SEC63 SELENOH SELENOK SELENOM SELENOW SEM1 SEMA3A SEMA5A SEPHS1 SERBP1 SERF2 SERINC1 SERP1 SERPINB6 SESN3 SESTD1 SET SETD2 SETD5 SF3A3 SF3B4 SFPQ SFRP2 SGCE SHMT2 SHPRH SHROOM3 SINHCAF SIVA1 SIX3 SIX6 SLC22A17 SLC25A1 SLC25A36 SLC25A39 SLC25A5 SLC25A6 SLC2A1 SLC2A3 SLC39A10 SLC39A6 SLC4A7 SLC5A3 SLIRP SLITRK5 SLX9 SMAD2 SMARCC2 SMARCD2 SMARCE1 SMS SNAPC3 SNCA SND1 SNF8 SNRNP25 SNRNP40 SNRPA SNRPA1 SNRPB SNRPC SNRPD1 SNRPD2 SNRPD3 SNRPF SNRPG SNRPN SNU13 SON SORBS2 SOX11 SOX4 SOX9 SPAG16 SPAG9 SPARC SPEN SPOCK1 SPOP SPTAN1 SREK1 SRGAP3 SRM SRSF2 SRSF3 SRSF5 SRSF7 SS18L2 SSB SSBP1 SSBP2 SSRP1 SSU72 STARD7 STIP1 STOML2 STRAP SUB1 SUCO SUMO1 SUPT16H SURF2 SVIL SYNCRIP SYNE2 SYT1 SYT11 TAF9 TAGLN TALDO1 TARS1 TASOR TBCB TBL1XR1 TCAF1 TCEA1 TCF12 TCF25 TCF4 TCOF1 TCP1 TEAD1 TEAD2 TENM3 TERF1 TERF2IP TFDP2 TGIF1 TGOLN2 THOC2 THOC6 THY1 THYN1 TIMCC TIMM13 TIMM44 TIMM50 TK1 TKT TLE4 TM2D1 TM9SF2 TM9SF4 TMBIM4 TMCO1 TMED10 TMED4 TMEM106B TMEM106C TMEM132A TMEM141 TMEM160 TMEM183A TMEM245 TMEM59 TMF1 TMSB15A TNFRSF12A TNNT1 TNPO3 TNRC6B TNRC6C TOMM22 TOMM40 TP53 TP53I3 TPBG TPI1 TPM2 TPM3 TPM4 TRAF4 TRAP1 TRAPPC2L TRAPPC6A TRIAP1 TRIM28 TRIM44 TRIM71 TRIM8 TRIP11 TRIP6 TRMT112 TRPM3 TSC22D1 TSN TSPAN18 TSPAN3 TSPAN6 TSR1 TSTD1 TTC14 TTC28 TTC3 TTYH1 TUBA1A TUBA1B TUBA1C TUBB TUBB2A TUBB4B TUBB6 TUFM TUSC3 TUT4 TXN TXNDC17 TXNIP TXNL4A UBB UBE2C UBE2D2 UBE2E3 UBE2I UBE2K UBE2L3 UBE2M UBE2N UBE2S UBE2T UBXN4 UCHL1 UCHL3 UFD1 UFL1 UGCG UGP2 UNG UPP1 UQCC3 UQCRC1 UQCRFS1 UQCRH USO1 USP16 USP34 USP44 USP47 USP9X UTP11 UTP18 UTRN VAMP2 VANGL2 VASP VAT1 VCAN VCP VDAC2 VEGFA VEZF1 VEZT VGLL4 VIM VPS13A VPS13C VPS28 VTI1B WASF1 WASF3 WDR1 WDR18 WDR43 WDR46 WDR54 WDR74 WDR77 WSB1 XRCC5 XRCC6 YARS1 YBX1 YBX3 YIPF4 YWHAB YWHAH YWHAQ ZC3H6 ZEB1 ZEB2 ZFAND6 ZFHX4 ZFP36L1 ZFYVE16 ZHX1 ZKSCAN1 ZNF121 ZNF148 ZNF254 ZNF292 ZNF428 ZNF445 ZNF511 ZNF518A ZNF521 ZNF581 ZNF593 ZNF608 ZNF618 ZNF638 ZNF644 ZNF91 ZRANB2 ZSCAN10 ZSCAN18 ZWINT

Column: 13287_2025_4843_MOESM6_ESM.xlsx-c9-Genes
Genes (1033): AASDHPPT ABCD4 ABI2 ABRACL ACAT2 ACTB ACTN1 ADGRL3 ADH5 ADI1 ADRM1 AFDN AFF4 AGO3 AGTRAP AHCY AHI1 AIF1L AIG1 AIMP2 AK3 AK4 AKAP9 AKR1A1 AKR1B1 AKT3 ALDH7A1 ALPL ALYREF ANK3 ANKRD12 ANKRD26 ANP32B ANXA2 AP2M1 AP2S1 APEX1 APLP1 APOC1 APOE APRT ARF3 ARFGEF3 ARG2 ARGLU1 ARHGAP21 ARHGAP5 ARID1B ARID2 ARID4A ARID4B ARIH1 ARL2 ARL2BP ARL4A ARL4C ARL6IP5 ARLN ARMCX3 ARPC4 ASAP1 ASH1L ASMTL ASPM ASXL1 ATF7IP ATM ATP1A2 ATP1B2 ATP2B1 ATP5F1A ATP5F1B ATP5F1E ATP5MJ ATP5PO ATP6V0E1 ATRX ATXN2 AURKAIP1 AUTS2 AVEN B2M BANF1 BASP1 BAX BAZ1A BAZ2B BBX BCAT1 BCL11A BCL2L12 BIRC5 BKGD BNIP3 BNIP3L BOD1L1 BORCS7 BRAF BRWD1 BSG BST2 BTG1 BTG3 BUB3 C12orf76 C1QBP C1orf21 C5orf24 C6orf141 CA14 CACYBP CALM1 CALR CAMK2N1 CAMKMT CAMLG CAND1 CARHSP1 CAST CAVIN3 CCDC14 CCDC34 CCDC50 CCDC66 CCDC82 CCDC88A CCN1 CCND1 CCND2 CCNG1 CCNL1 CCP110 CCT2 CCT3 CCT5 CCT6A CCT7 CD24 CD46 CD47 CD63 CD9 CD99 CDC123 CDC6 CDCA4 CDCA7L CDH1 CDH11 CDH2 CDK13 CDK2AP1 CDK4 CDK6 CDKN1C CDON CDT1 CDV3 CEBPZOS CECR2 CELF2 CENPH CENPM CENPN CENPU CENPW CENPX CEP170 CEP290 CFL1 CFL2 CHAF1A CHD9 CHEK1 CHURC1 CIBAR1 CIRBP CITED2 CKAP4 CKB CKS1B CLDN6 CLSPN CLU CNDP2 CNN2 CNTNAP2 COL11A1 COL18A1 COL2A1 COL4A2 COL6A1 COMMD4 COMMD6 COPE COPS2 COX20 COX4I1 CPE CRABP1 CRABP2 CRB2 CSE1L CSNK1E CST3 CSTB CTPS1 CTSC CTSD CTSV CUL5 CUTA CUX1 CXADR CYBA CYCS CYP1B1 CYP26A1 CZIB DAAM1 DACH1 DAPL1 DBI DBN1 DCAF7 DCBLD2 DCTN3 DCTPP1 DDIT4 DDX17 DDX24 DDX39A DDX3Y DECR1 DEK DENND10 DHTKD1 DHX33 DHX40 DKK3 DLK1 DMKN DNAJC1 DNMT1 DNMT3B DOCK7 DPY30 DPYSL2 DPYSL3 DRAXIN DSCC1 DSEL DTYMK DYNC2I1 DYNLL1 ECI1 EEF1B2 EEF1E1 EEF2 EFHD2 EFNA5 EGLN3 EGR1 EI24 EIF3A EIF3K EIF3L EIF4A2 EIF4B EIF4EBP1 EIF5A ELP4 EMD ENC1 ENHO ENO1 ENTPD4 EPHA4 EPM2AIP1 ERG28 ERI3 ERP29 ESD EVA1B EXOSC5 EXOSC7 FAAP20 FABP7 FAM162A FAM204A FAM217B FAM229B FARP1 FAT3 FBLN1 FBN2 FBXO2 FEN1 FERMT2 FEZ1 FEZF1 FGFR1 FIBP FIGN FILIP1 FJX1 FKBP1A FKBP3 FLOT2 FNBP4 FNDC3A FOS FOXO3 FOXP1 FRAT2 FRMD4A FRYL FRZB FST FTL FXYD6 FZD2 FZD3 FZD5 FZD7 G3BP1 G6PC3 GABARAPL2 GADD45GIP1 GAL GAS1 GCHFR GCSH GDF11 GET3 GGCT GINS2 GJA1 GKAP1 GLO1 GLRX5 GMNN GNAI2 GNB4 GNL3 GNPNAT1 GOLGA4 GOLGA8B GOLGB1 GOLIM4 GOLM2 GPATCH4 GPC3 GPI GPM6A GREB1L GSTP1 GTF3C6 GULP1 GYG1 H1-0 H1-2 H2AC25 H2AZ1 HACD3 HDGF HELLS HELZ HERC4 HES1 HES4 HES5 HES6 HESX1 HIPK2 HLA-A HLTF HMGA1 HMGB1 HMGB3 HMGN2 HMGN3 HMX1 HNRNPAB HNRNPD HNRNPF HNRNPM HOMER2 HOOK3 HP1BP3 HSD17B10 HSP90AA1 HSPA4 HSPA5 HSPA8 HSPA9 HSPB1 HSPD1 HSPE1 IAH1 IBTK ICMT ID2 ID3 IER2 IFI27L2 IFITM2 IFT81 IGDCC3 IGF1R IGF2BP1 IGF2BP2 IGFBP2 IGFBP5 ILF2 IMPA2 IMPDH2 INSIG2 INTU IPO5 IRF2BP2 IRX2 ITGA6 ITGAV ITGB1 ITM2B ITPA IVNS1ABP JMJD1C JPT2 JUN JUND KANSL1 KAT6A KAT6B KATNBL1 KDM3A KDM6B KIDINS220 KIF3A KIF5B KLF3 KLHDC8B KLHL24 KMT2C KMT2E KNOP1 KPNA2 KPNB1 KRAS KRT10 KRT19 KRT8 LAGE3 LAMP1 LAMTOR1 LAMTOR5 LAPTM4A LAPTM4B LCORL LDHA LDHB LENG8 LGR4 LHX2 LHX5 LIN28A LINGO1 LITAF LIX1 LMAN1 LMO1 LRAT LRIG1 LRP2 LRRC58 LRRFIP1 LSM12 LSM4 LTBP4 LUC7L3 LY6E MAB21L1 MACROH2A1 MAD2L2 MAF MAN1A2 MAP1B MAP2 MAP3K13 MAP9 MARCKS MARCKSL1 MBOAT2 MCM3 MCM4 MCM5 MCM6 MCM7 MCUR1 MDH1 MDM4 MED13 MEIS1 MEIS2 MEST METRN METTL5 MFGE8 MFHAS1 MGST1 MIB1 MID1 MIS18A MKLN1 MLEC MPDU1 MPDZ MRPL11 MRPL12 MRPL15 MRPL51 MRPS15 MRPS7 MRTO4 MSH6 MSI1 MSI2 MT-ATP6 MT-CO1 MT-CO2 MT-CO3 MT-CYB MT-ND1 MT-ND2 MT-ND4L MT-ND5 MT-ND6 MTA3 MTCH1 MTDH MTR MXI1 MXRA7 MYBL2 MYCBP2 MYEF2 MYH10 MYL12A MYL6 MYL9 MZT2B N4BP2 N4BP2L2 NAA38 NAA50 NAE1 NASP NBEA NCAM1 NDUFB10 NDUFB3 NDUFB9 NDUFS6 NDUFV2 NELFE NELL2 NF1 NFAT5 NHLRC2 NHP2 NICOL1 NIPBL NIPSNAP1 NKAIN4 NKTR NME4 NMRAL1 NOP58 NR2F1 NR2F2 NR6A1 NRBP1 NREP NRIP1 NRP2 NSD3 NSMCE4A NT5C NT5DC1 NT5DC2 NTHL1 NUCKS1 NUCLEOLIN NUDC NUDT1 NUDT4 NUP62 NUTF2 OBSL1 ODC1 ODF2L OGT ORC6 OST4 OTX2 OXR1 P4HA1 PA2G4 PAFAH1B1 PAICS PAK2 PALLD PAMR1 PAX6 PAXBP1 PCDH7 PCDH9 PCLAF PCM1 PCMTD1 PCNX4 PDCD4 PDIA3 PDIA6 PDK1 PDLIM5 PDS5B PERP PFN1 PGD PGK1 PGM1 PHB1 PHF14 PHF3 PHGDH PHIP PIAS1 PIAS2 PIK3R1 PIMREG PJA2 PKDCC PKM PKN2 PLCH1 PLD3 PLOD2 PLPP3 PLXDC2 PMEL PMF1 PNISR PNRC1 POLR3K POP7 POU3F1 POU5F1 PPAT PPIA PPIB PPIL1 PPP1CA PPP3CA PPT1 PRDM2 PRDX1 PRDX2 PRDX4 PRELID1 PRKAA2 PRKAR1A PRKDC PRMT1 PRMT2 PRPSAP1 PRR14L PRRC2B PRSS23 PRTG PSAT1 PSIP1 PSMA4 PSMB1 PSMB2 PSMB3 PSMB4 PSMB5 PSMB6 PSMB7 PSMC3 PSMC4 PSMC5 PSMD1 PSMD11 PSMD2 PSMD7 PSME2 PSMG1 PTBP1 PTMS PTN PTPRA PTPRD PTPRZ1 PXDN PYCR1 QKI QPRT RAB25 RAB31 RAB3B RAB6A RABAC1 RABL6 RAI14 RALGPS2 RAN RANBP1 RBM33 RBM39 RBM5 RBM6 RBP1 RBPJ RBPMS RERE REV3L REX1BD RFC2 RFC4 RFX3 RGMA RHOA RHOBTB3 RHOU RICTOR RLF RNASEH2C RND2 RND3 RNMT ROCK2 ROR1 RPA2 RPAP2 RPL12 RPL15 RPL22L1 RPL23 RPL23A RPL27 RPL31 RPL34 RPL36 RPL37A RPL38 RPL39 RPL4 RPL7A RPL8 RPLP0 RPLP2 RPN2 RPS11 RPS17 RPS2 RPS21 RPS24 RPS27 RPS29 RPS3 RPS4X RPS6 RPS9 RPSA RRP36 RSBN1 RSL1D1 RSRC2 RSRP1 RTCB RTN3 RTRAF RUFY3 S100A10 S100A11 S100A6 SAE1 SALL3 SALL4 SAT2 SCAF11 SCARB2 SCG5 SCRN1 SEC11A SEC31A SEC61G SEC62 SELENOH SELENOP SELENOW SEMA3A SEMA5A SEMA6A SEPHS1 SERBP1 SERF2 SERINC1 SERPINB6 SERPING1 SERPINH1 SET SETD2 SF3A3 SFPQ SFRP1 SFRP2 SGO1 SHISA2 SHPRH SHROOM3 SINHCAF SIVA1 SIX3 SIX6 SKIL SLC1A5 SLC25A13 SLC25A36 SLC25A37 SLC25A5 SLC25A6 SLC2A1 SLC2A3 SLC39A1 SLC44A1 SLC4A7 SLC6A8 SLIRP SLITRK5 SMAD2 SMARCA4 SMARCC1 SMARCE1 SMIM26 SMS SNAPC3 SNCA SNRNP25 SNRNP40 SNRPA SNRPA1 SNRPB SNRPC SNRPD1 SNRPN SOD1 SORBS2 SOX11 SOX2 SOX21 SOX4 SOX9 SPAG9 SPARC SPART SPATS2L SPOCK1 SRGAP3 SRM SRSF2 SRSF3 SRSF5 SRSF7 SSB SSBP1 SSBP2 SSU72 STMN1 STOM SUCO SUMO1 SUPT16H SUPT4H1 SYNE2 SYT1 SYT11 SYT6 TAF9 TAGLN TALDO1 TASOR TBCA TBCB TCAF1 TCF12 TCF25 TCF3 TCF4 TCN2 TCOF1 TEAD1 TEAD2 TECR TENM3 TERF2IP TFDP2 TGIF1 TGIF2 THOC6 THRAP3 TIMCC TIMELESS TIMM13 TK1 TLE4 TLE5 TMEM106B TMEM106C TMEM132A TMEM14B TMEM88 TMF1 TMSB10 TNNT1 TNPO3 TNRC6B TOMM22 TOMM40 TOMM7 TP53I3 TPM3 TPM4 TRAPPC6A TRIM24 TRIM28 TRIM44 TRIM71 TRPM3 TSC22D1 TSPAN18 TSPAN3 TSPAN5 TSTD1 TTC14 TTC3 TUBA1B TUBA1C TUBB TUBB2B TUT4 TXNDC17 TXNIP TYRO3 UBA6 UBB UBE2E3 UBE2I UBE2L6 UBE2N UBR5 UBXN2A UCHL1 UFM1 UGDH UNG UPF3B UPP1 UQCC2 UQCRH USP16 USP3 USP34 USP44 USP47 UTRN VAMP2 VCAN VCL VCP VEGFA VEGFB VIM VPS13C VPS25 VSNL1 WDHD1 WDR1 WDR18 WDR54 WDR77 WFDC2 WSB1 XRCC5 XRCC6 XRN2 YAP1 YBX1 YBX3 YIPF4 YTHDC1 YTHDF2 YWHAB YWHAH ZBED11 ZBTB10 ZC3H6 ZDHHC12 ZEB1 ZEB2 ZFHX4 ZFP36L1 ZFYVE16 ZHX1 ZIC2 ZKSCAN1 ZMAT3 ZMYM2 ZMYND8 ZNF148 ZNF292 ZNF428 ZNF518A ZNF608 ZNF638 ZNF644 ZNF91 ZRANB2 ZSCAN18 ZWINT
